Paper: PMC5220154
Source: Rummagene, which extracts columns of genes from supplementary tables. Genes are given as human symbols even where the study used another organism, and not in the table's order.

Column: bjc2016392x2.xlsx-Table_S6-Table_S6_Obesity_related_genes
Caption: Click here for additional data file
Genes (2000): A2M, A4GALT, AATF, ABCA1, ABCA7, ABCB1, ABCB11, ABCB4, ABCB5, ABCB7, ABCC2, ABCC3, ABCC4, ABCC8, ABCD1, ABCG1, ABCG5, ABCG8, ABHD5, ABHD6, ACAA1, ACACA, ACACB, ACADL, ACADM, ACADS, ACADVL, ACAT1, ACAT2, ACE, ACER1, ACER2, ACER3, ACHE, ACKR1, ACLY, ACO2, ACOT11, ACOT8, ACOX1, ACOX2, ACOX3, ACP1, ACP5, ACSL1, ACSL3, ACSL4, ACSL5, ACSL6, ACSM3, ACTA1, ACTN2, ACTR6, ACVR1C, ADA, ADAM12, ADAM17, ADAMTS1, ADAMTS9, ADAR, ADCY1, ADCY10, ADCY2, ADCY3, ADCY4, ADCY5, ADCY6, ADCY7, ADCY8, ADCY9, ADCYAP1, ADD1, ADGRE1, ADGRL2, ADGRL4, ADIG, ADIPOQ, ADIPOR1, ADIPOR2, ADM, ADORA1, ADRA1B, ADRA2A, ADRA2B, ADRB1, ADRB2, ADRB3, AEBP1, AGER, AGK, AGPAT1, AGPAT2, AGPAT3, AGPAT4, AGPAT5, AGPS, AGRP, AGT, AGTR1, AGTR2, AHNAK, AHSG, AIF1, AIP, AK1, AKAP19, AKR1B1, AKR1C1, AKR1C2, AKR1C3, AKR1C4, AKR1D1, AKT1, AKT2, AKT3, ALAS1, ALB, ALDH2, ALDH5A1, ALDOA, ALDOC, ALKAL2, ALMS1, ALOX12, ALOX15, ALOX5, ALOX5AP, ALPI, ALPL, ALPP, AMACR, AMBP, AMH, AMN, AMPD1, ANGPT2, ANGPTL2, ANGPTL4, ANGPTL6, ANKH, ANKK1, ANKRD1, ANKRD26, ANO3, ANPEP, ANXA5, ANXA6, AOC3, APC, APLN, APLNR, APOA1, APOA2, APOA4, APOA5, APOB, APOBEC1, APOC1, APOC2, APOC3, APOE, APOM, APOO, APP, AQP7, AQP9, AR, ARAF, ARF1, ARF3, ARG1, ARHGAP1, ARID5B, ARL15, ARL6, ARSA, ARSB, ARSF, ARSG, ARSH, ARSI, ARSJ, ARSK, ARSL, ASAH1, ASAH2, ASAH2B, ASIP, ASPA, ATF3, ATM, ATP10A, ATP12A, ATP1A2, ATP1B1, ATP2A1, ATP4A, ATP4B, ATP5F1A, ATP5F1B, ATP5F1C, ATP5F1D, ATP5F1E, ATP5MC1, ATP5MC2, ATP5MC3, ATP5ME, ATP5MF, ATP5MG, ATP5PB, ATP5PD, ATP5PF, ATP5PO, ATP6AP1, ATP6V0A1, ATP6V0A2, ATP6V0A4, ATP6V0B, ATP6V0C, ATP6V0D1, ATP6V0D2, ATP6V0E1, ATP6V0E2, ATP6V1A, ATP6V1B1, ATP6V1B2, ATP6V1C1, ATP6V1C2, ATP6V1D, ATP6V1E1, ATP6V1E2, ATP6V1F, ATP6V1G1, ATP6V1G2, ATP6V1G3, ATP6V1H, ATP8B1, ATR, ATRN, ATRNL1, ATXN2, ATXN3, AXL, AZGP1, B2M, B4GALT1, BAAT, BACE1, BAD, BAIAP2L1, BAK1, BATF, BAX, BBS1, BBS10, BBS12, BBS2, BBS4, BBS5, BBS7, BBS9, BCAT2, BCDIN3D, BCHE, BCKDK, BCL2, BCL2A1, BCO1, BDH1, BDKRB1, BDKRB2, BDNF, BGLAP, BHMT, BMAL1, BMP1, BMP2, BMP3, BMP6, BMPR1A, BMPR2, BPI, BRAF, BRD2, BRINP2, BRS3, BSCL2, BSX, BTC, BUB1B, BUB3, C3, CA11, CAB39, CAB39L, CACNA1A, CACNA1B, CACNA1C, CACNA1D, CACNA1E, CACNA1G, CACNA1S, CACNB4, CADM2, CALCA, CALM1, CALM2, CALM3, CALML3, CALML5, CALML6, CAMK1D, CAMKK1, CAMKK2, CAPN1, CAPN12, CAPN14, CAPN5, CARTPT, CASP1, CASR, CAST, CAT, CAV1, CAV3, CBL, CBLB, CBLC, CBY1, CCDC80, CCK, CCKAR, CCKBR, CCL11, CCL15, CCL2, CCL20, CCL25, CCL28, CCL3, CCL4, CCL5, CCN1, CCN2, CCNC, CCND1, CCND3, CCR1, CCR2, CCR3, CCR5, CD14, CD2, CD36, CD40LG, CD44, CD69, CD79A, CDC123, CDC73, CDH2, CDIPT, CDK19, CDK4, CDK8, CDKAL1, CDKN1A, CDKN1B, CDKN2A, CDKN2B, CDKN3, CDO1, CDS1, CDS2, CEACAM1, CEBPA, CEBPB, CEBPD, CEP120, CEP290, CEPT1, CERK, CERS2, CERS3, CERS4, CERS5, CERS6, CERT1, CES1, CETP, CFB, CFD, CFH, CGA, CGB5, CGB7, CGB8, CH25H, CHAT, CHD7, CHGA, CHI3L1, CHKA, CHKB, CHM, CHPT1, CHRM3, CHRNA2, CHST8, CHUK, CIDEA, CIDEB, CIDEC, CIITA, CISH, CKM, CLCF1, CLDN3, CLMP, CLOCK, CLPS, CLU, CMKLR1, CNR1, CNR2, CNTF, CNTFR, COG2, COL8A2, COMP, CORIN, COX10, COX11, COX15, COX17, COX4I1, COX4I2, COX5A, COX5B, COX6A1, COX6A2, COX6B1, COX6B2, COX6C, COX7A1, COX7A2, COX7A2L, COX7B, COX7B2, COX7C, COX8A, COX8C, COXFA4, COXFA4L2, CP, CPA1, CPB2, CPE, CPS1, CPT1A, CPT1B, CPT1C, CPT2, CRAT, CRB1, CREB1, CREBBP, CRH, CRHBP, CRHR1, CRHR2, CRK, CRKL, CRLS1, CROT, CRP, CRTC1, CRTC2, CRY1, CRY2, CS, CSF1, CSF2, CSF3, CSN1S1, CSNK1A1, CSNK1D, CSNK1G2, CSNK2A1, CST3, CTF1, CTNNBL1, CTSA, CTSC, CTSD, CTSK, CTSS, CUBN, CUL4B, CUX1, CX3CR1, CXCL10, CXCL14, CXCL2, CXCL5, CXCL8, CXCR1, CYB5R4, CYC1, CYP11A1, CYP11B1, CYP11B2, CYP17A1, CYP19A1, CYP1A1, CYP1A2, CYP21A2, CYP24A1, CYP27A1, CYP27B1, CYP2A6, CYP2C19, CYP2C9, CYP2D6, CYP2E1, CYP2J2, CYP2R1, CYP39A1, CYP3A4, CYP46A1, CYP4A11, CYP4A22, CYP51A1, CYP7A1, CYP7B1, CYP8B1, CYSLTR2, DAB2IP, DAG1, DBI, DBP, DBT, DDI2, DDIT4, DDR2, DECR1, DEGS1, DEGS2, DENND1B, DEPTOR, DGAT1, DGAT2, DGKG, DHCR24, DHCR7, DIO1, DIO2, DLAT, DLK1, DNAH8, DNAJC27, DNAJC3, DNM1L, DOK1, DOK5, DPP10, DPP4, DPP9, DPT, DRD2, DRD3, DRD4, DROSHA, DSG3, DUOX2, DUSP1, DUSP19, DYNLRB2, E2F1, E2F3, EBP, ECHS1, ECI1, EDIL3, EDN1, EDNRA, EFEMP1, EFR3B, EGFR, EGR2, EHHADH, EIF2AK3, EIF2B4, EIF2S1, EIF3A, EIF4A1, EIF4A2, EIF4B, EIF4E, EIF4E1B, EIF4E2, EIF4EBP1, EIF4G1, EIF4G2, EIF4G3, EIF5B, EIF6, ELK1, ELOVL1, ELOVL2, ELOVL3, ELOVL4, ELOVL5, ELOVL6, ELOVL7, EML6, ENG, ENO2, ENPP1, ENPP2, ENPP7, EP300, EPHA6, EPO, ERBB2, ERCC1, ERCC2, ERCC4, EREG, ERN1, ERP44, ESD, ESR1, ESR2, ESRRA, ESRRB, ETNK1, ETNK2, ETS1, ETV4, ETV5, ETV7, EWSR1, EXOC7, F11R, F13A1, F2, F2R, F3, F5, F9, FAAH, FABP1, FABP12, FABP2, FABP3, FABP4, FABP5, FABP6, FABP7, FADS1, FADS2, FAHD2A, FAIM2, FAR1, FAR2, FAS, FASN, FBN2, FBP1, FBP2, FBXO32, FDFT1, FDPS, FEN1, FFAR1, FFAR4, FGA, FGB, FGF19, FGF2, FGF21, FGF8, FGFR1, FGFR3, FHL2, FIG4, FKBP1A, FLCN, FLOT1, FLOT2, FLT1, FLT3, FLT3LG, FMR1, FOS, FOSB, FOXA2, FOXC2, FOXM1, FOXO1, FOXP2, FOXS1, FRK, FSHR, FST, FTO, FUT3, FXYD4, G0S2, G6PC1, G6PC2, GABBR1, GABPA, GABRA2, GABRA6, GABRG3, GAD1, GAD2, GADD45A, GAL, GAL3ST1, GALC, GALNT10, GALR2, GAMT, GAPDH, GARIN1B, GAST, GATA2, GATA3, GATA4, GBA1, GBA2, GBA3, GBE1, GC, GCG, GCK, GCKR, GDF11, GDF15, GDF3, GFAP, GFPT1, GFRA2, GGH, GGPS1, GH1, GH2, GHR, GHRH, GHRHR, GHRL, GHSR, GIP, GIPR, GJA4, GK, GK2, GLA, GLB1, GLI1, GLIPR1, GLO1, GLP1R, GLRA1, GLUL, GM2A, GNAI1, GNAQ, GNAS, GNAT2, GNAT3, GNB3, GNG3, GNPAT, GNPDA2, GNRH1, GOT1, GP2, GPAM, GPAT2, GPAT4, GPBAR1, GPC3, GPC4, GPCPD1, GPD1, GPD1L, GPD2, GPER1, GPLD1, GPM6A, GPR119, GPR12, GPR139, GPR37, GPR39, GPRC5B, GPRC6A, GRB2, GRHL1, GRK2, GRM1, GRM5, GRM8, GRP, GRPR, GSDMB, GSK3A, GSK3B, GSR, GSTM1, GSTP1, GSTT1, GUSB, GYPA, GYS1, GYS2, H6PD, HACL1, HADH, HADHA, HADHB, HAMP, HBEGF, HCAR2, HCRT, HCRTR1, HCRTR2, HDAC3, HDC, HECTD4, HELLS, HELZ2, HESX1, HEXA, HEXB, HFE, HGF, HHEX, HIBADH, HIC1, HIF1A, HK1, HK2, HK3, HLA-DQB1, HMGA2, HMGB2, HMGCL, HMGCR, HMGCS1, HMGCS2, HMOX1, HNF1A, HNF1B, HNF4A, HNF4G, HOXB5, HP, HRAS, HRH1, HS6ST3, HSD11B1, HSD11B2, HSD17B1, HSD17B12, HSD17B3, HSD17B4, HSD17B7, HSD3B1, HSD3B2, HSD3B7, HSP90AA1, HSPA13, HSPA1A, HSPA1B, HSPA5, HSPD1, HSPG2, HTR1A, HTR1B, HTR2A, HTR2C, HTR3A, HTR6, HTRA2, HTT, IAPP, ICAM1, ID2, IDE, IDH1, IDI1, IDI2, IDO1, IFNA1, IFNG, IFRD1, IFT88, IGF1, IGF1R, IGF2, IGF2BP2, IGF2R, IGFBP1, IGFBP2, IGFBP3, IGFBP4, IGFBP5, IGFBP6, IGFBP7, IGFL3, IKBKB, IKBKG, IL10, IL10RA, IL13, IL15, IL15RA, IL17A, IL17B, IL18, IL18BP, IL18R1, IL1A, IL1B, IL1R1, IL1RAPL2, IL1RN, IL2, IL20, IL22, IL23A, IL2RA, IL2RB, IL2RG, IL3, IL33, IL33R, IL4, IL5, IL6, IL6R, IL6ST, IL7, ILK, IMMT, INHA, INHBA, INHBB, INO80D, INPP4B, INPP5D, INPP5E, INPP5J, INPP5K, INPPL1, INS, INSIG2, INSL3, INSR, IRF1, IRS1, IRS2, IRS4, IRX3, ISL1, ISYNA1, ITGAM, ITGAV, ITGAX, ITGB3, ITGB5, ITLN1, ITPR3, IVNS1ABP, JAK2, JAZF1, JUN, KCNA3, KCNJ11, KCNJ5, KCNMA1, KCNQ1, KCTD15, KDM3A, KDR, KDSR, KEAP1, KEL, KIF11, KIF2B, KITLG, KL, KLF15, KLF3, KLF5, KLF7, KLF9, KNG1, KRAS, KRT18, KRT71, KSR2, KYNU, LBP, LBR, LCAT, LCLAT1, LCN2, LCT, LDLR, LDLRAP1, LEF1, LEP, LEPR, LEPROT, LEPROTL1, LGALS3, LGMN, LGR5, LHB, LHPP, LIF, LIFR, LIN7C, LINGO2, LIPA, LIPC, LIPE, LIPF, LIPG, LIPI, LMNA, LMOD1, LOC102724197, LPA, LPAR1, LPAR3, LPCAT1, LPCAT2, LPCAT3, LPCAT4, LPGAT1, LPIN1, LPIN2, LPIN3, LPL, LPXN, LRAT, LRP1, LRP2, LRP5, LRPAP1, LSS, LTA, LTB, LTF, LYPLAL1, MACROD2, MAF, MAFA, MAGEL2, MAOA, MAOB, MAP2, MAP2K1, MAP2K2, MAP2K5, MAPK1, MAPK10, MAPK14, MAPK3, MAPK8, MAPK8IP1, MAPK9, MBL2, MBOAT1, MBOAT2, MBOAT4, MBOAT7, MC2R, MC3R, MC4R, MC5R, MCEE, MCHR1, MCHR2, MCM2, MCOLN1, MDM2, ME1, MED1, MED10, MED11, MED12, MED13L, MED14, MED15, MED16, MED17, MED18, MED19, MED20, MED21, MED22, MED23, MED24, MED25, MED26, MED27, MED29, MED30, MED31, MED4, MED6, MED7, MED8, MED9, MEN1, MEST, METTL8, MFAP3, MFN1, MFN2, MGAM, MGAT3, MGLL, MGRN1, MIF, MIGA1, MIP, MKKS, MKNK1, MKNK2, MKRN3, MKS1, MLN, MLST8, MLXIPL, MLYCD, MMP1, MMP11, MMP14, MMP19, MMP2, MMP3, MMP8, MMP9, MMUT, MOB1A, MOGAT2, MPO, MPST, MRPL9, MSMO1, MSRA, MSTN, MT-ATP6, MT-ATP8, MT-CYB, MT-ND1, MT-ND2, MT-ND3, MT-ND4, MT-ND4L, MT-ND5, MT-ND6, MT1A, MT2A, MTCH2, MTERF1, MTFR1, MTHFR, MTIF3, MTM1, MTMR1, MTMR14, MTMR2, MTMR3, MTMR4, MTMR6, MTMR7, MTMR9, MTNR1B, MTOR, MTPAP, MTR, MTREX, MTRR, MTTP, MUC15, MVD, MVK, MYB, MYC, MYD88, MYOG, NAMPT, NAP1L5, NAPEPLD, NCAM2, NCOA1, NCOA2, NCOA3, NCOA6, NCOR1, NCOR2, NCR3, NDN, NDUFA1, NDUFA10, NDUFA11, NDUFA2, NDUFA3, NDUFA5, NDUFA6, NDUFA7, NDUFA8, NDUFA9, NDUFAB1, NDUFB1, NDUFB10, NDUFB2, NDUFB3, NDUFB4, NDUFB5, NDUFB6, NDUFB7, NDUFB8, NDUFB9, NDUFC1, NDUFC2, NDUFS1, NDUFS2, NDUFS3, NDUFS4, NDUFS5, NDUFS6, NDUFS7, NDUFS8, NDUFV1, NDUFV2, NDUFV3, NEB, NEDD4L, NEGR1, NEIL1, NEU1, NEU2, NEU3, NEU4, NEUROD1, NFE2L2, NFKB1, NFKBIA, NFKBIB, NFKBIE, NFYA, NFYB, NGF, NHLH2, NISCH, NLRP3, NMB, NMBR, NMU, NMUR1, NMUR2, NNAT, NNT, NOS1, NOS1AP, NOS2, NOS3, NOTCH2, NOX3, NPAP1, NPAS2, NPBWR1, NPC1, NPC1L1, NPFFR2, NPPA, NPPB, NPR1, NPR3, NPTXR, NPW, NPY, NPY1R, NPY2R, NPY5R, NQO1, NR0B1, NR0B2, NR1D1, NR1H3, NR1H4, NR1I3, NR2E1, NR3C1, NR3C2, NR5A1, NRAS, NRF1, NRIP1, NRXN3, NSDHL, NT5E, NTRK2, NTS, NUCB2, NUDT3, NYAP2, OCLN, OCRL, OGDH, OLR1, OPRD1, OPRM1, ORM1, ORMDL3, OSBP, OSBPL11, OSM, OXCT1, OXER1, OXT, P4HB, PACS1, PAH, PAM, PAPPA, PARP1, PAX4, PAX5, PAX6, PBX1, PC, PCBD1, PCCA, PCCB, PCK1, PCK2, PCNA, PCSK1, PCSK1N, PCSK2, PCYT1A, PCYT1B, PCYT2, PDE3A, PDE3B, PDE4B, PDE4D, PDE5A, PDHX, PDIA3, PDK2, PDK4, PDP1, PDP2, PDPK1, PDX1, PDYN, PDZK1, PEMT, PER1, PEX11A, PF4, PFKFB3, PFKP, PGD, PGF, PGR, PGS1, PHB1, PHEX, PHF6, PHKA1, PHKA2, PHKB, PHKG1, PHKG2, PHOSPHO1, PHYH, PI4K2A, PI4K2B, PI4KA, PI4KB, PID1, PIK3C2A, PIK3C2B, PIK3C2G, PIK3C3, PIK3CA, PIK3CB, PIK3CD, PIK3CG, PIK3R1, PIK3R2, PIK3R3, PIK3R4, PIK3R5, PIK3R6, PIKFYVE, PIP4K2A, PIP4K2B, PIP5K1B, PIP5K1C, PITPNB, PITRM1, PKD2, PKLR, PKM, PLA2G10, PLA2G12A, PLA2G1B, PLA2G2A, PLA2G2D, PLA2G2E, PLA2G2F, PLA2G3, PLA2G4A, PLA2G4C, PLA2G4D, PLA2G4F, PLA2G5, PLA2G6, PLA2G7, PLAAT3, PLAT, PLBD1, PLCB1, PLCB2, PLCB3, PLCB4, PLCD1, PLCD3, PLCD4, PLCE1, PLCG1, PLCG2, PLCH2, PLCL1, PLCL2, PLCZ1, PLD1, PLD2, PLD3, PLD4, PLD6, PLIN1, PLIN2, PLIN3, PLIN4, PLPP1, PLPP2, PLPP3, PLSCR1, PLSCR3, PLTP, PMCH, PMM2, PMVK, PNLIP, PNLIPRP2, PNMT, PNPLA1, PNPLA2, PNPLA3, PNPLA4, PNPLA5, PNPLA8, PNRC2, POC5, POLG, POMC, PON1, PON2, PON3, POR, POU1F1, POU3F2, PPA1, PPA2, PPARA, PPARD, PPARG, PPARGC1A, PPARGC1B, PPIE, PPIG, PPM1A, PPM1L, PPP1CA, PPP1CB, PPP1CC, PPP1R3A, PPP1R3B, PPP1R3C, PPP1R3D, PPP2CA, PPY, PRDM16, PRDX3, PRDX6, PRF1, PRKAA1, PRKAA2, PRKAB1, PRKAB2, PRKACA, PRKACB, PRKACG, PRKAG1, PRKAG2, PRKAG3, PRKAR1A, PRKAR1B, PRKAR2A, PRKAR2B, PRKCA, PRKCB, PRKCD, PRKCE, PRKCH, PRKCI, PRKCQ, PRKCZ, PRKD1, PRKG1, PRKN, PRKX, PRL, PRLHR, PRNP, PROS1, PROX1, PRRC2A, PRSS23, PRSS3, PSAP, PSIP1, PTDSS1, PTDSS2, PTEN, PTER, PTGIR, PTGS1, PTGS2, PTH, PTPN1, PTPN11, PTPN2, PTPRD, PTPRF, PTS, PTTG1, PTX3, PYGB, PYGL, PYGM, PYY, QPCTL, RAB23, RAB2A, RAB6B, RABEP2, RAC1, RAC2, RAD23B, RAF1, RAI1, RAPGEF1, RARA, RARB, RARG, RARRES2, RASA1, RASAL2, RASGRF1, RB1, RBFOX1, RBP2, RBP4, RCAN1, RCAN2, RDH11, RDH5, RECK, REG3A, RELA, REN, RETN, RETNLB, RETSAT, RFTN1, RGS2, RGS4, RGS5, RHEB, RHOA, RHOQ, RICTOR, RIPK3, RNASE4, RNASEL, RNF216, ROBO1, ROCK1, ROR2, RORA, RORC, RPA1, RPGRIP1L, RPLP0, RPS27A, RPS6, RPS6KA1, RPS6KA2, RPS6KA3, RPS6KA6, RPS6KB1, RPS6KB2, RPTOR, RTN4, RUNX1T1, RUNX3, RXRA, RXRB, RXRG, S100A12, S100A8, S100A9, S1PR1, S1PR5, SAA1, SAA2, SAA4, SACM1L, SAP30BP, SAR1B, SAT1, SC5D, SCARB1, SCD, SCD5, SCG3, SCG5, SCP2, SCT, SDC1, SDC3, SDHA, SDHB, SDHC, SDHD, SEC16B, SELE, SELENOI, SELL, SELP, SERPINA12, SERPINA6, SERPINC1, SERPINE1, SERPINF1, SERPINF2, SFRP1, SFRP5, SFTPD, SGK1, SGMS1, SGMS2, SGPL1, SGPP1, SGPP2, SH2B1, SH2B2, SH3BGRL, SH3PXD2B, SHBG, SHC1, SHC2, SHC3, SHC4, SI, SIM1, SIN3A, SIN3B, SIRPA, SIRT1, SIRT2, SIRT6, SLC10A1, SLC10A2, SLC12A2, SLC15A1, SLC16A1, SLC16A4, SLC17A5, SLC17A6, SLC22A7, SLC25A1, SLC25A17, SLC25A19, SLC25A20, SLC25A25, SLC25A27, SLC27A1, SLC27A2, SLC27A4, SLC27A5, SLC27A6, SLC2A1, SLC2A2, SLC2A3, SLC2A4, SLC30A7, SLC30A8, SLC32A1, SLC39A8, SLC3A1, SLC44A1, SLC44A2, SLC44A3, SLC44A4, SLC44A5, SLC51B, SLC5A1, SLC6A1, SLC6A14, SLC6A2, SLC6A3, SLC6A4, SLC9A1, SLC9A3, SLCO1A2, SLCO1B1, SLCO1B3, SLIT3, SLPI, SMAD3, SMARCA4, SMARCD3, SMC5, SMPD1, SMPD2, SMPD3, SMPD4, SMTN, SNCG, SNRPN, SOAT1, SOAT2, SOCS1, SOCS2, SOCS3, SOCS4, SOD1, SOD2, SORBS1, SORT1, SOS1, SOS2, SOST, SOX4, SOX6, SOX8, SPARC, SPHK1, SPHK2, SPINT2, SPP1, SPSB3, SPTLC1, SPTLC2, SQLE, SRC, SRD5A1, SRD5A2, SRD5A3, SREBF1, SREBF2, SRF, SST, SSTR2, SSTR5, ST3GAL4, ST3GAL6, ST6GALNAC3, ST6GALNAC5, STAR, STARD4, STARD5, STARD6, STAT1, STAT3, STAT5A, STAT5B, STEAP4, STK11, STK33, STRADA, STRADB, STS, STX1A, STX4, STXBP3, SULT1A1, SULT1A3, SULT1E1, SULT2A1, SUMF1, SUMF2, SYNJ1, SYNJ2, TAC1, TAF1, TAF8, TALDO1, TAS1R2, TBC1D1, TBCA, TBL1X, TBL1XR1, TBX15, TBX3, TBXA2R, TCF20, TCF7L2, TCIRG1, TCN2, TEAD1, TEAD2, TEAD3, TEAD4, TECR, TF, TFAM, TFAP2A, TFAP2B, TFB1M, TG, TGFA, TGFB1, TGIF1, TGM2, TGS1, TH, THADA, THBD, THBS1, THPO, THRA, THRB, THRSP, TIAM2, TIMP1, TIMP2, TIMP3, TK2, TKT, TLE4, TLR2, TLR4, TM7SF2, TMEM101, TMEM18, TNF, TNFAIP1, TNFRSF11A, TNFRSF11B, TNFRSF12A, TNFRSF14, TNFRSF1A, TNFRSF1B, TNFRSF21, TNFSF11, TNFSF12, TNFSF14, TNKS, TNMD, TNNI3K, TNS2, TOM1L2, TP53, TP53INP2, TPGS1, TPTE2, TRA2B, TRADD, TRAF2, TRAF6, TRAM1L1, TRH, TRIB3, TRIM32, TRIM55, TRIM63, TRIM66, TRIP10, TRPV1, TSC1, TSC2, TSHR, TSLP, TSN, TSPAN8, TTC8, TTF2, TTLL7, TTN, TTR, TUB, TULP1, TULP4, TWIST1, TXNIP, TXNRD1, UBB, UBC, UBE4B, UBL5, UBR1, UCHL1, UCN, UCN2, UCN3, UCP1, UCP2, UCP3, UGCG, UGDH, UGT1A9, ULK1, ULK2, ULK3, UNC5C, UQCR10, UQCR11, UQCRB, UQCRC1, UQCRC2, UQCRFS1, UQCRH, UQCRHL, UQCRQ, USF1, USP2, UTS2, VAC14, VAPA, VAPB, VARS1, VCAM1, VDAC1, VDR, VEGFA, VEGFB, VEGFC, VEGFD, VGF, VIP, VLDLR, VPS13B, VPS35L, VSX1, VWF, WDPCP, WDR36, WDTC1, WFS1, WHRN, WNT10B, WNT3A, WRN, WT1, WWTR1, XBP1, XCL1, XDH, YAP1, ZC3H11B, ZC3H4, ZEB1, ZFAND5, ZFP36, ZFP64, ZFP69, ZMPSTE24, ZNF248, ZNF318, ZPLD1, ZZZ3

Column: bjc2016392x2.xlsx-Table_S7-Table_S7_Predictive_targets_of_hsa-miR-204-5p_and_Pearson_s_correlation_in_discovery_set
Caption: Click here for additional data file
Genes (393): ABCB11, ABCG8, ACADL, ACAT1, ACSL1, ACSL4, ACVR1C, ADAM12, ADAM17, ADAMTS9, ADCY1, ADCY2, ADCY6, ADIPOR2, ADRB1, AGK, AGPAT4, AGPS, AHNAK, AIF1, ALDH5A1, ALPI, ALPL, AMACR, ANGPTL2, ANKH, APOC3, ARHGAP1, ARL6, ARSK, ATM, ATP5F1C, ATP5MC3, ATP5PB, ATP6V0E2, ATP6V1B1, ATP6V1C1, ATP6V1C2, ATP6V1H, ATP8B1, ATR, ATRN, ATXN2, B4GALT1, BBS12, BBS2, BBS4, BBS7, BBS9, BCL2, BCO1, BDNF, BHMT, BTC, CA11, CACNA1D, CACNA1E, CACNB4, CAPN14, CARTPT, CASP1, CAV1, CCR2, CD36, CD44, CDC73, CDH2, CDKAL1, CDS2, CERS5, CERS6, CES1, CHGA, CHRM3, CIDEC, CIITA, CLMP, CLU, CMKLR1, COX10, COX5A, CRAT, CRB1, CREB1, CREBBP, CRHBP, CRHR2, CRKL, CROT, CSNK1D, CTNNBL1, CTSS, CUL4B, CUX1, CXCL14, CYP27A1, CYP2J2, CYP46A1, DAG1, DBI, DBT, DECR1, DEGS1, DGKG, DHCR24, DNM1L, DPP10, DPP4, DSC1, DSG3, DUSP19, DYNLRB2, EDNRA, EGFR, EIF2AK3, EIF4B, EIF4E2, ELOVL4, ELOVL5, ELOVL6, ELOVL7, EP300, ERCC4, ERP44, ESD, ESR1, ETV4, ETV5, F2R, FABP4, FBN2, FGFR1, FLT1, FLT3, FOSB, FOXO1, FOXP2, G6PC2, GABRA2, GAD1, GARIN1B, GATA3, GBA1, GCG, GDF11, GFAP, GLIPR1, GLP1R, GM2A, GNB3, GPAT3, GPC3, GPC4, GPD1L, GPD2, GPM6A, GRM1, GRM8, GRPR, HCAR2, HELLS, HEXA, HHEX, HIF1A, HMGA2, HMGCL, HMGCR, HOXB5, HP, HS6ST3, HSPA13, IDH1, IDI1, IGF2BP2, IGF2R, IGFBP5, IL10, IL18BP, IL1B, IL1R1, IL23A, IL2RA, IL33R, INHBA, ISL1, ITGB3, JAK2, KCNA3, KCNMA1, KITLG, KLF3, KLF5, KRAS, LCLAT1, LEP, LEPR, LIN7C, LIPF, LIPG, LPIN2, LPIN3, LRP2, MAPK1, MAPK10, MAPK9, MCHR2, MCOLN1, MED1, MED12, MED13L, MED21, MED27, MED6, MGAT3, MIGA1, MMP9, MPST, MSTN, MTCH2, MTMR4, MTMR6, MTMR7, MTTP, MVK, MYB, NCOA3, NCOR1, NDUFA9, NFKB1, NFKBIA, NHLH2, NLRP3, NOS1AP, NOTCH2, NPR3, NR1I3, NR3C1, NR3C2, NTRK2, NYAP2, OPRM1, ORMDL3, P4HB, PAM, PCCB, PCK1, PCYT1A, PCYT1B, PDE3A, PDE4B, PDE4D, PDHX, PDK4, PDP1, PHEX, PHKB, PI4K2A, PID1, PIK3C2G, PIK3CG, PIK3R1, PIP4K2B, PITRM1, PLA2G7, PLCE1, PLCG1, POU3F2, PPARD, PPARG, PPARGC1A, PPIE, PPP1CC, PPP1R3A, PRF1, PRKAB2, PRKACB, PRKAR1A, PRKCH, PRKCI, PRKCZ, PROS1, PROX1, PRRC2A, PRSS23, PTDSS1, PTER, PTGS1, PTPN1, PTPN11, PTPRD, PTX3, RAD23B, RARG, RASA1, RBFOX1, RDH11, RDH5, RECK, RETSAT, RGS5, RICTOR, RNASEL, ROBO1, ROCK1, ROR2, RPA1, RPS6KA3, RTN4, RXRG, SAT1, SCD, SDHD, SELE, SELL, SERPINF2, SGPL1, SH3BGRL, SHC1, SHC4, SI, SIM1, SIN3A, SIRPA, SIRT1, SLC10A2, SLC12A2, SLC17A5, SLC25A27, SLC27A2, SLC27A6, SLC30A8, SLC44A1, SLC44A2, SLC44A3, SLC44A5, SLC6A4, SNRPN, SOCS4, SOD2, SORBS1, SORT1, SOS1, SOS2, SOX4, SOX6, SPARC, SQLE, SSTR2, STARD4, STAT3, STAT5A, STEAP4, STK33, STRADA, STXBP3, SYNJ1, TBX15, TBX3, TCF20, TCF7L2, TFAM, TFAP2A, TFAP2B, TGIF1, THBS1, THPO, THRB, TIAM2, TK2, TNFAIP1, TNFRSF1B, TNFSF12, TRIB3, TRIM32, TRIM55, TRIM63, TSC1, TSPAN8, TTLL7, TUB, TXNIP, TXNRD1, UGDH, UQCRC2, UTS2, VAPA, VAPB, VCAM1, VEGFB, VSX1, WDTC1, WFS1, ZEB1

Column: bjc2016392a.nxml--Unnamed_0
Caption: the genes in the TCGA data and 13 miRNA-gene pairs remained highly statistically significant (**Table 3**)  Pearson correlation test for obesity-related genes potentially regulated by miR-204-5pGeneROR2ADAM12PTX3IGF2BP2IL2RAGAD1IL1R1MTMR4GFAPTFAP2ADGKGGPC3CIDEC
Genes (13): ADAM12, CIDEC, DGKG, GAD1, GFAP, GPC3, IGF2BP2, IL1R1, IL2RA, MTMR4, PTX3, ROR2, TFAP2A
